Paper: PMC7418510
Gene lists read by software from the paper's tables and supplementary files (Rummagene). Names were converted to human gene symbols, whatever the organism studied; row order is not kept.

Column: Supplementary_Data6.xlsx-Sheet1-Table_SVI_Results_of_univariate_Cox_regression_model_with_P-values_0_05_HR_hazard_ratio
Caption: identified using the univariate Cox regression model were significantly associated with survival time (P<0.05; **Table SVI**)  Supporting Data
Genes (231): ABCA12, ACAP1, ACKR5, ADAD2, ADGRE1, ADRA1A, AIF1L, AIM2, AJAP1, ALAS2, AMTN, ATP4B, B3GNT3, BANK1, BEND4, BFSP2, BLK, BTK, BTLA, C10orf90, C11orf21, C12orf42, CAMP, CARMIL2, CCL14, CCL2, CCM2L, CCR6, CD160, CD180, CD19, CD22, CD244, CD27, CD300LB, CD36, CD37, CD52, CD5L, CD72, CD79A, CD79B, CDHR1, CETP, CFP, CHI3L1, CHI3L2, CHRNA4, CHRNA5, CIMIP2C, CKMT1A, CLEC17A, CNR2, COL4A3, CPN2, CR1, CR2, CRHBP, CRIPTO, CX3CR1, CXCL6, CXCR5, DCSTAMP, DEFA3, DEFA4, DNAH8, DNASE1L3, EOMES, FABP4, FAM9C, FCAMR, FCER2, FCMR, FCRL1, FCRL2, FCRL3, FCRL4, FCRL5, FCRL6, FCRLA, FGD2, FGFBP2, FGR, FXYD3, GAPT, GDF7, GDPD2, GGTLC1, GIMAP5, GLYATL1B, GPR18, GPR55, GTSF1L, H2BC21, H2BC5, H3-5, H3C14, HBA1, HBA2, HBB, HEATR9, HK3, HLA-DOB, HLA-DQA2, IKZF3, IL13, IL18RAP, IL24, IL4I1, IRX6, ITGAD, ITGAL, JPH1, KCNJ10, KCNK1, KCNT1, KEL, KIR2DL1, KIR2DL3, KIR3DL1, KLF1, KLHL14, KLRC4, KLRC4-KLRK1, KLRD1, KLRF1, KLRK1, KMO, KRT72, KRT73, KRT75, KRT79, LEFTY2, LILRA1, LILRA4, LILRB1, LILRB5, LMAN1L, LRTM1, LTB, MAP4K1, MATK, MCOLN2, MMP12, MS4A1, NCF1, NCR1, NCR3, NIBAN3, NKG7, NKX2-5, NOX5, NPIPA9, NPY1R, NPY5R, NR5A1, OR52N4, P2RX5, P2RY13, PARP15, PARVG, PATL2, PAX5, PCDH11X, PF4V1, PLEK, POU2F2, PPP1R14D, PPP1R16B, PRKCB, PSG5, PSG9, PTCRA, PTGDR, PZP, RASGRP2, REELD1, RETN, RIPOR2, SASH3, SCIMP, SCN11A, SCN4A, SCNN1G, SEMA3D, SERPINA9, SH3TC2, SIGLEC11, SIGLEC14, SIGLEC5, SLC12A3, SLC4A1, SLC5A10, SLC7A10, SLC7A11, SLC9A5, SP140, SPATA21, SPATC1, SPDEF, SPIC, STAB2, STAP1, STYK1, TBATA, TBC1D10C, TBX21, TEX101, TEX53, TLR10, TLX1, TM4SF19, TMC8, TNFRSF13B, TNFRSF13C, TNMD, TPO, TRAF3IP3, TRAPPC3L, TREML2, TSPAN1, TSPAN32, TTC24, TXK, UNC45B, WDFY4, ZAP70, ZC3H12D, ZIC2, ZNF560, ZNF80
